Source: Rummagene, which extracts columns of genes from supplementary tables. Genes are given as human symbols even where the study used another organism, and not in the table's order.

Genes (21): APOA5, B3GNT8, B4GALT1, CPB2, ENDOU, EPHB2, FN1, GPNMB, IL1RN, LPA, NEO1, PCSK9, PGM1, PLG, PNLIPRP2, RIDA, SERPINE2, SWAP70, TGFB1, TMEM106B, UST
Column: medi-102-e36284.nxml--Protein
Caption: Under the condition of P < .0**1**  Information on MI-related proteinsSERPINE2RIDACPB2APOA5SWAP70EPHB2PGM1FN1PLGTGFB1LPAB4GALT1IL1RNENDOUPNLIPRP2GPNMBNEO1DUSP13B3GNT8PCSK9TMEM106BUST

Paper: PMC10713171
